Source: Rummagene, which extracts columns of genes from supplementary tables. Genes are given as human symbols even where the study used another organism, and not in the table's order.

Genes (1575): IGLON5, ADRA2C, GLRB, CEACAM20, TM9SF4, LRRC8C, GRIN1, ABCA10, OTOF, KCNJ14, SLC6A9, OR10Z1, OR5P3, ZNRF3, OR10A3, KL, CNGA2, CDH4, TBXA2R, GUCY2F, ESYT2, TTYH1, CLCN2, THSD7B, SIGLEC15, CXCR3, CYP7A1, PTGFR, MC5R, OR52E6, OR5A2, FOLR1, OR4K5, OR51V1, UPK3A, OR4D5, CALCRL, KRTAP6-1, CANX, CD47, OR2AT4, LRP5, PNPLA7, SLC27A1, OR4A15, JPH2, MFN2, SLC24A3, CHRM3, DGAT2L6, SLC2A7, GPR108, MRGPRX1, FAM171A1, TMED1, ABCC1, HEPH, COL14A1, SUSD1, SLC22A8, OR5K1, IL6ST, TMEM198, NPY4R, PEAR1, BRI3BP, NEO1, EIF2AK3, MMP20, ADAM28, OR6C70, MEP1B, ABCB4, PCDHGC5, CLN3, MARCHF4, PKHD1, GUCA2A, MOSPD2, PCDHB2, OR4N2, CMTM1, PCDHGA3, OR3A2, DAGLA, LYSET, PCDHGC3, CACNA1H, SMIM10, OR10A7, GALR1, KCNG3, ADRA1B, TMPRSS11F, IGDCC4, MOGAT1, NRROS, RYK, FCGRT, HCN4, OR2T27, ABHD6, LRP6, PEX2, KCNJ16, F2R, ADGRF4, ABCC4, ICAM5, CATSPER3, TNFSF12-TNFSF13, TMEM235, SLC6A3, KCNK18, APOLD1, AVPR2, SLC34A3, ADGRE1, HCN1, MEGF11, GPR137, EPHA5, TNFRSF13C, PCDHGB3, GPRC5C, CLPSL2, CLEC9A, FFAR1, TAS1R2, ADGRL3, LTK, EBPL, CCDC136, GPR15LG, OR2Y1, LRRN4, SEMA5A, PTPRZ1, TMEM87B, HCRTR1, OR9A2, OR10G7, SLC44A1, CRELD1, FAM180B, KCNH2, OR4F17, TMEM132C, ADGRG2, TMEM215, DLL3, MCTP1, GRM7, PCDH18, GPR85, OR2T8, OR2AG2, ANKLE2, GP1BB, LCT, GRIA1, OR10G3, IL31RA, SPATA9, HCN2, ITGA6, PCDHB7, GRM2, LRP11, OR2M2, SLC11A2, NPY2R, DISP3, NCAM1, CEACAM16, SLC45A1, KCNB1, CLDN22, ABCC10, ANKRD46, MEGF8, OR10AD1, PCDHB14, P2RY8, SLC27A5, DEFB107A, LRP10, CYP4Z1, ATP13A3, GRINA, HLA-DQA2, ANO9, LPAR1, PCDH11X, NPB, PLPPR4, GDF9, KCNK2, KIT, CRLF2, PCDHGA1, ADGRL2, JAG1, TENM1, SLC47A2, ADAM19, RGS9BP, ADAMTS13, OR10J1, SHISAL2A, CYP2R1, TVP23B, TMEM117, KCNK3, RRBP1, APMAP, ATRN, C1orf185, KRTAP20-1, PRIMA1, LPAR4, PCDHB8, SLC10A5, OR2T12, SCNN1G, SCN7A, OR4K14, SLC12A3, TSPAN11, NRG2, ADORA1, CD101, DEFB103B, OR2M3, TTC13, UGT1A5, ADCYAP1R1, ABCC12, PCDHB5, PCDH19, PCDHB4, SLC6A13, OR8K3, ADAM29, ASIC5, IGSF1, GPR146, OR13C4, TEDDM1, KCNA4, PPIC, ODF4, EML2, TMEM81, PAM, OR10K2, OR7A10, ANO2, CALHM4, KLB, MTCL3, COL17A1, OR1I1, OR8J3, TPRA1, OR1B1, RDH10, LHCGR, TNFRSF11A, OR7G2, SCN1B, OR4S1, FUT4, C2CD2L, SLC38A8, SCNN1A, OR51I2, C1QTNF12, OR13D1, TAS2R3, OR2T6, TNFRSF18, FXYD5, P2RY11, SCN3B, OCA2, MLC1, KCNG2, ABCG4, ADGRF1, TMC3, SERF1B, AQP7, IL1RAPL1, DLL1, OR6C6, GJE1, VSTM2B, COL11A2, APLP2, TRPM4, SLC35E4, OR4K15, TRPV4, OR2AG1, HTR3B, OR8U3, MAS1L, GPR161, SPATA31A1, OR7C2, MCTP2, OR6B3, OR1K1, TRPC6, STAB1, RNF149, CACNA1C, TMPPE, IGSF9B, COL25A1, FCRL3, PAG1, OR51A2, SLC16A6, SORCS2, GP5, OR10Q1, PCDHA6, DEFB114, CUX1, GHSR, GPR62, MEGF6, MS4A14, BEST2, CCR9, CNTNAP1, SLC44A4, QSOX2, PTPRC, XPR1, OR4D2, PAQR4, GPR139, HRCT1, CSMD1, DCST2, SLCO5A1, ATP8A2, SPINT4, TMEM151B, OR6K2, SLC39A10, FXYD6, HTR4, GPR179, TRPA1, TTYH3, MUC17, SLC35G3, ITPRIPL1, TMEM37, RRH, PCDH15, MCOLN3, CNTNAP5, HCN3, ROR1, OR4L1, NPFFR2, CHRNB1, PCDHA9, SLC8B1, FADS6, CYP26A1, KCNQ2, RFNG, ITGA2, SIRPB2, SPATA31D1, SLC12A2, ACE, OR3A3, GPR21, CATSPER1, SLC8A1, OR8H3, BACE2, KCNT1, TM6SF2, PTCHD4, SCN8A, GRIK4, SLC35G6, TRPM2, PTGIR, MRC1, KCNK12, KCNJ2, CLCN5, PTGDR2, ZP4, NDST4, PLPPR3, CACNG8, OR5B3, SAMD8, SOAT2, MRC2, HCAR2, OR1N1, ORAI2, OR4K13, ADGRA3, OR52A5, TMEM245, L1CAM, LDLRAD3, GHRHR, ACKR2, ERVW-1, SLC71A1, GPR132, MAMDC4, OR52E8, QRFPR, MAN2A1, HRH2, CLEC6A, SLC5A1, AWAT1, EDAR, CHRNG, OR5AC2, CR2, SLMAP, ADRA1A, OR5AN1, CDRT15L2, MBOAT1, DLL4, OR2T34, PTPRJ, LRIT1, DPP6, CELSR2, MAN2A2, LRRC38, SLC25A36, SIGLEC8, BEAN1, SYNDIG1L, ZACN, SLC3A1, ENG, HRH3, OR2V2, ABCB11, TRPC7, PLA2R1, NPHS1, SERINC5, POFUT3, SLC30A7, PTGFRN, ABCB10, RNF222, KIR2DS5, PLXNC1, OR2T35, GLG1, SLC6A16, SLC6A17, TMX3, OR6C2, PCDHA11, OR5H1, GJA9, GABRQ, KIR2DL5B, DUOX2, OR5T2, OR5B21, SSTR5, KCNH1, OR4F5, SLC36A1, CCR2, TRPM1, OR9G1, KCNJ9, LGR5, TMEM201, MGAM, CACNA1A, OR2T29, KCNIP3, SLC22A31, TSPO, OR10R2, ZDHHC21, TRPV3, LSAMP, GPHRB, B4GALNT4, KCNF1, LGR4, KCNC4, SLC30A10, TBL2, KCNA1, GRIK5, TNMD, RETREG2, GPR31, GPR173, PIGS, OR1J4, GFRAL, ABCB7, WBP1L, P2RY12, SPATA31A5, TMEM130, OR10V1, GPR137C, OR2G2, ACP4, HRH1, PCDHAC2, TNFSF8, CADM4, OPN1MW, OXA1L, PCDHA7, TENM2, PCDH12, PTH2R, MRS2, SPINK6, TRPC1, OR11G2, PTGS1, SYT8, OR11H1, CRB1, C1GALT1, RNASEK, VN1R1, MBOAT4, GRAMD1A, PCDHB1, OR52J3, CCKAR, HRH4, EPOR, SLITRK5, TIMM23, OR7E24, OR51L1, CHODL, PKD1L3, CHRNB4, OR8S1, CD58, TMEM178A, ADRA1D, FKRP, ABCA7, RECK, OR8G1, KCNQ5, MFF, VN1R5, ANO1, SIGLEC11, OR2T1, OR4K1, SORL1, LY6G5C, SIDT1, FPR2, AGTR1, KCNJ4, GRAMD2A, DCSTAMP, OR4C13, DEFB105A, SLC22A10, OR5K4, ATP8B2, SNX19, COL4A2, SLC9C2, TAAR2, FZD4, EMC10, HCRT, OPN1LW, PLD6, ZFTRAF1, KRTAP20-2, TMEM145, EVC2, OTOL1, SMIM15, TMEM132A, SIGLEC14, OR2H2, PPP1R3A, OR2L8, CYP4F3, SPNS2, GRIN2B, SEMA6A, ATP4A, P2RX7, CSF2RB, SPEM2, CALCR, SCN4A, MFSD6, SLC6A18, GPR135, AADACL4, CNGA4, IGSF9, DUOX1, STIM1, LILRB2, KCNV2, GLP2R, RXFP3, SI, IFNK, FNDC9, XYLT2, ST8SIA6, XCR1, PRLHR, IGSF23, OR8B2, NIPAL2, KCNS1, GPR26, FREM2, GPR157, GPR148, TMEM63B, CNNM4, DEFB105B, ADAM8, PKD1L1, TMEM74B, OXTR, SSPN, SLC38A10, C3AR1, FAM163B, OPN1SW, KLHDC7A, KCNN2, SLC13A3, PTCHD1, LTB4R2, CD37, CHRNA7, TMEM170B, GRID2, LDLRAD4, OR52B6, MANEA, AWAT2, P4HTM, PCDHB10, KREMEN1, OR6S1, KRTAP19-8, GPR83, NPFFR1, RNF122, OR52N2, SLC20A2, OR11H6, KISS1R, SLC26A8, VN1R2, CD200R1L, SPATA31A3, C5orf15, ST3GAL6, TRPC5, OR5H2, ZP3, MAVS, SCNN1D, TMEM179, HHLA2, ADGRE2, FREM1, PANX3, CLCA4, TRHR, SUSD3, KCNT2, ADGRE5, SMIM24, GPR162, RPRML, MLEC, OR4F21, TMEM160, OR6C74, TEX38, UGT2A1, KCNK10, KRTCAP3, KCNJ6, B4GALNT3, F2RL2, UGT1A7, LMTK3, CACNA1I, CNGA3, FZD3, TRPM5, GRIN2A, OR10H5, OR5L2, OR4X1, CCR6, TNFSF9, CCR3, ABCG1, ACKR4, NRG3, OR1N2, CTXN3, SOX1, LRRC37A3, GPR50, OR56A4, SCN2A, MS4A2, PCDH10, KCNJ1, ABCB1, SLC9A7, B3GNT7, OR6K3, KCNK16, NKAIN2, MIGA1, PCDH7, KIRREL3, TMEM132B, OR8H2, GPR42, SLFN12L, SIRPB1, SLC10A3, MUC13, UGT2B15, GPM6A, CHRNA2, KCNN3, C3orf80, TMEM150B, LRCH4, GRIN2D, CD8A, CACNA1S, ABCA5, PCDHGA11, DISP2, TAS1R3, ACACB, RNF121, OR10H3, NMBR, MT-ND4, GPR142, OR4A5, SCN11A, UNC5A, GRIA4, OR52R1, SLC26A7, GRIK1, CSPG4, SLC6A4, OR6N2, FZD2, PIGU, BDKRB2, SLC29A2, P2RX5, GPR22, FER1L6, CDH22, NAALADL1, OR1G1, MPL, PCDH17, ATP2C2, OR10P1, TSPAN14, NNT, KCNE3, TRPC4, PRSS16, OR4P4, XYLT1, ENPP3, SLCO1B3, JAG2, GP2, SLC4A4, BET1L, KCNH7, KIAA1549, OR2A1, GPR68, PGAM5, NOX5, GABRA6, FCAMR, OR12D2, CD163L1, GHR, CACNG5, TRPV6, GPR35, CATSPER2, TAPBP, KCNMA1, GPRC6A, TPSG1, OR1D5, ATP8A1, KLRC3, OR1L6, ENPP2, TMEM52, ECM1, ATP11A, PVR, APH1B, RDH14, CHRNA10, OR1L4, IGF2R, DYNAP, KLRG1, DCHS1, DCC, GUCY2C, CD84, SLC16A2, CERS6, ABCC2, MOSPD3, OR51T1, SDR42E1, TMEM232, MCOLN2, LRFN1, GABRR2, PROKR1, KLRC2, SYT15, UTS2B, OR51S1, ITGB3, ADAM12, KCNMB2, UGT2B17, XKR4, MPZL3, GABRE, MUC4, LRIG2, SLC25A53, CD248, SLC25A34, PIGL, SLC1A4, PCNX1, OR4F6, SLC38A12, CNTNAP2, SLC4A9, NPSR1, CEACAM19, THSD7A, P2RY13, KCNQ4, PXDN, NETO1, BMP2, GRIA3, GYPC, LTBP3, OTOP3, TMPRSS9, OR2L3, LRP3, OR4F3, OR52D1, IL3RA, GLTPD2, SCN10A, SLC9C1, SORCS1, CUZD1, NNAT, PCDHGA12, CHRM2, MUC1, PTGER4, CSPG5, CXCR2, OR5D14, TNFRSF8, TM9SF2, OR1D4, NGFR, RXFP4, HTR2C, PPT2, IL22, ITGA7, TMEM138, UBXN8, CLCN4, WFIKKN2, LRP4, TLR4, ABCA12, ROBO2, WNT3, NRXN1, ABCG2, GOLGB1, GP1BA, IFITM5, SLC12A6, TRPC3, TP53I13, ANO10, COX15, CDHR1, ITGB6, OTOP2, SLC9A1, KCNQ3, TACR2, ABCA2, OR9Q2, GALNT11, STX1B, TMEM132E, OR8U1, ZDHHC14, PPP1R3F, GLCE, SLC22A25, ABCC8, ADGRB2, OR5T3, OR8U8, TAS2R9, GRM1, LRRC24, GPR88, OR1S2, LRRC37A, OR51I1, MT-ND4L, ACSL4, FCGR2C, AQP6, OR8B3, KCNH4, ILDR2, OR4N5, OPN4, BRS3, UGT8, OR8K5, OR51D1, SSTR1, KCNH5, LMF2, LRRC4B, GCGR, DERL3, CYP2D6, OR1Q1, TRPM3, PKD2L2, SLITRK2, SLC6A2, NPHS2, SLC7A5, GPR27, IGFL1, TAS1R1, FZD7, NUP210L, KCNH3, NPC1L1, GPR12, TACR1, OPRK1, ABCA1, CXCR4, PCDHGC4, LCTL, OR6C75, OR5AU1, HS6ST3, TMC2, ARSH, OR4C11, TAS2R16, PGAP6, OR14A16, C15orf61, SLC16A3, MGAT5, ITGA2B, KCNMB3, CHRNA9, NTN4, CHRNA4, STEAP2, ABCC6, MTNR1B, C5orf46, PCDHB3, P2RX2, LINGO3, TMEM190, PCDHGB7, GPR37, TAOK2, CYP2A13, DIPK1B, LY75, PRLH, ELFN2, GPR152, HEPHL1, GRM5, CCR4, FXYD2, OR1J2, KCNK9, CEACAM4, SLC6A19, SLC39A14, CLDN5, AGTR2, ZAN, OR5K3, OR10T2, DSG2, SLC9A3, GCNT4, SIL1, UMODL1, DRD4, ELOVL5, ADORA2A, GALNT18, ROS1, DRD3, GRM6, CADM2, IFNGR2, IGSF3, ABCC9, RHO, VSIG10L, PTPRD, OR52E4, PCDHA3, FNDC3A, CDH12, GPR17, CACNA1G, RHD, KIR2DS3, CRHR2, ATP9A, RXFP2, KCNK7, LEMD3, IL11RA, FOLH1, OR6Q1, KCNJ15, ITGAV, NPTXR, OR5AS1, DEFB126, IL13, KCNC1, OR52E2, DRD2, P2RX6, NXPE4, ADRB1, OR2W3, PCDH9, SLC10A4, GALR3, COL26A1, OR51B6, RNF186, ANO7, SLC26A4, OR4C16, ATP2B4, ATP11C, HTR2B, OR4D11, HTR3C, GPR149, NCR2, OR9G4, BTN1A1, CHRNB2, PCDHB15, SLC44A2, KCNA2, CRLS1, DRD1, AGPAT5, BCL2, OR2T11, GPR150, OR52A1, UGT1A3, ADCY5, CHRNE, OR1L1, OR51G1, PCDH20, NLGN1, KIR3DL2, CYP4F8, KIR2DL5A, ECE1, NLGN2, FFAR2, GLRA3, KCNA6, GPR119, KCNE1, DSCAML1, SLC16A5, HEPACAM, OR5W2, GRIK3, CHST2, CXCR5, CCL15, CHST3, WFS1, COQ2, OR4S2, OR2A42, LMF1, CALHM6, KCNA5, CMKLR1, SORCS3, OR11L1, CLCNKB, MFSD2B, OR9I1, ABCA6, PCDHA2, CFTR, MANEAL, KCNS2, TMEM121B, HEG1, SLC25A20, TMEM225, OR10G9, ADGRL1, OR4D9, SLC12A5, SLC16A8, LRIG3, KIDINS220, KCNE2, OR4B1, MOG, SLC26A6, SUN1, PTCH2, SEC62, TRPV1, FAM24A, LAYN, ATP8B3, PAQR9, LARGE1, LDLRAD1, EPHB1, TNFRSF4, SNORC, MSMP, VSIG10, OR4M1, P2RY6, CARD19, SCN4B, SLC4A10, RTP1, LRRC3, GIPR, SLC9A4, VLDLR, SLC16A12, SLC35F4, FFAR4, FAM162B, FITM1, OR9G9, TRPV5, DMRT2, TMEM191C, ATP8B4, MRGPRD, ATP10A, LRIT2, KCNG4, PCDH8, WNT11, CRB2, SLC5A4, ADGRB1, GALR2, OR10K1, MYMK, SYT13, TAS2R1, CHRNA1, OR10H4, OR4C45, LPCAT3, CD34, MMEL1, GDPD4, FAT4, FAAH, OR4K17, OR2M4, PLA2G10, ACE2, CR1, ADAM11, GXYLT1, FLT3LG, SIGLEC1, CACNA1E, TMEM217, CACNA1D, MCHR2, KIR2DL2, GPR153, GABRG3, OR5H14, PCDHGA8, PCDHB11, SEMA5B, OR2M5, SDC1, UGT1A8, SLC1A6, ANO8, CLRN1, TRPM8, FXYD7, ATP1A1, ACKR1, CPT1C, GRHL1, GPR158, ITIH1, CACNA1F, OR51A7, VTI1A, TMEM181, KCND1, PCDHGA6, SYT7, GPR156, BEST4, ADCY7, SHH, PCDHB6, CACNG6, SLCO4C1, AMN, PRCP, OR10A6, KCNC2, OR56A3, NXPE2, ATP8B1, PCDHB16, CDH10, NECTIN4, B3GALT6, FGF4, OR1E1, PCDHAC1, NUCB2, GPR84, SLC18B1, PCDHA5, CCKBR, CLCN1, ANO3, SIT1, OPRD1, GPR19, ADGRB3, OR5AR1, OR2T5, TNFSF15, B3GAT1, SUSD5, OR1S1, ITGA3, MRGPRE, ADAM10, TSHR, PCDHA1, ATL3, KLHL5, OR5B2, PANX2, HTR2A, PM20D1, OR8K1, UNC5C, RAET1L, MXRA7, DEFB107B, ENTPD1, OR13F1, ITGAL, NLGN4X, OR2T4, CASR, ATP2A1, NIPAL4, GNRHR, CRHR1, OXGR1, PCDHB13, CYP26C1, PTDSS2, LRP8, IL17RB, LRRC66, CD300LD, ABCG5, OR2T3, OR9K2, ITGB1, SCN1A, NTN1, HACD3, MINAR1, OR4A47, ADCY8, OR5B17, ESYT3, XKR7, PRTG, FCRL6, PCDHGA2, MGAT4A, GABRG2, LMLN, CNR1, PTGER2, USP19, NOX3, FPR1, GRIN3B, LRRC8A, MBOAT7, PCDH11Y, SLC60A2, DHRS7C, PCDHA4, SLC16A1, SLC24A4, OR5A1, TMPRSS15, OR5M9, CEND1, UBE2V1, IL2RA, MFRP, P2RY14, HVCN1, ITGAX, SIGIRR, CNGA1, MLNR, BACE1, GALNTL6, TOR2A, GPR39, FRRS1, KCNK4, ITGA11, RAMP2, RXFP1, GABRB3, VSTM5, PCDHA12, PCDHB12, FER1L5, PRADC1, FXYD1, GABRA2, GJA10, ADCY1, LRP1, SYT10, FLRT2, ADORA2B, HTR3A, OR6Y1, OR13C9, OR6C76, MIMS1, MRGPRX4, GABBR2, ITPR3, TMEM244, SLC6A12, TPCN1, PTRH2, TENM3, SEZ6L, HTR5A, ITGA8, UNC5B, OR7G3, CSF3R, OPRL1, ELN, FLRT3, TNFRSF25, CCR10, KCNQ1, ATP7A, SLC22A3, KRTAP19-6, OR6K6, TREM2, OR52H1, ADGRG4, GPR107, MCOLN1, FZD8, TMEM119, SCN5A, SEZ6, OR6C3, OR5D16, GPR151, NKAIN3, GPR20, GRIN2C, NTSR1, SLC13A1, ABCD4, CLEC12B, COL24A1, PCDHB9, CACNG2, ADGRE3, OR52N1, THSD1, INSR, KIR2DS1, OR7D4, OR2D2, MT-CO2, RHCE, ADCY4, OR13C2, TAAR1, OR4C3, OPRM1, DEFB115, TAS2R5, OR1L8, ITGA1, KCNK13, OCSTAMP, OR4F29, ZDHHC3, LEPR, PROM1, LIFR, IL27, ATP13A5, KCNC3, LRRC26, KCNB2, OR6X1, PCDH1, ABCA4, GUCY2D, ADGRF3, OR1F1, SEMA6B, ATP2A3, IMPG2, CHRNA3, PCDHA8, MMP24, ADGRA2, GPR75, ERMARD, GLP1R, CDH1, LDLR, FITM2, SUCO, HRK, GABRR1, GPR141, KRTAP19-3, AMELX, OR7G1, CCL4L1, OR4M2, TMPRSS11D, OR10C1, FXYD4, CCR5, OR52K1, OR4Q3, FAM174B, OR10G4, LRP12, NALCN, OR51A4, FUT5, SSTR3, CNGB3, SPTSSB, ATP7B, GRAMD4, TRPM6, OR5D13, ADAM23, PON3, GJA8
Column: 41422_2024_1031_MOESM2_ESM.xlsx-Origene-Gene_Symbol

Paper: PMC11528095
